Paper: PMC12075817
Source: Rummagene, which extracts columns of genes from supplementary tables. Genes are given as human symbols even where the study used another organism, and not in the table's order.

Column: 41598_2025_Article_1574.nxml-Table_1-Primer
Genes (5): TP53 NRAS GAPDH EFS KRAS
